Paper: PMC10304297
Source: Rummagene, which extracts columns of genes from supplementary tables. Genes are given as human symbols even where the study used another organism, and not in the table's order.

Column: fmolb-10-1216733.pdf-7-Gene_signature
Genes (13): ACSL3 CA9 EPAS1 FASN GSTP1 HSPB1 LDHB MAP1LC3A MAPK1 NEDD4L STAT3 TNFAIP3 ZEB1
